Paper: PMC7782507
Gene lists read by software from the paper's tables and supplementary files (Rummagene). Names were converted to human gene symbols, whatever the organism studied; row order is not kept.

Column: 41416_2020_1095_MOESM1_ESM.docx-0-Gene
Caption: dependency of NSCLC on TS, a dataset generated from a genome-wide CRISPR/Cas9 screen of **1**  Supplementary Material
Genes (50): ALDOA, ANAPC10, ATP5F1A, CCND1, CCND2, CCNE1, CDC37, CDH1, CEBPA, CREBBP, CTNNB1, DNM2, EGFR, EIF4A1, EIF4G1, ERBB2, ESR1, EXOSC9, HDAC1, HMGCS1, IRF4, KLF4, KRAS, LONP1, MAT2A, MCL1, MET, MYCN, NUDC, NUP85, PFDN5, PIK3CA, POU2AF1, PPP2CA, RAE1, RPP25L, SEC61A1, SEH1L, SNRNP25, SOX10, STAG1, TBCB, TBCD, TPX2, TRIM37, TUBB4B, TUBGCP6, TYMS, UBE2C, WRN

Column: 41416_2020_1095_MOESM1_ESM.docx-1-SCARB1
Caption: dependency of NSCLC on TS, a dataset generated from a genome-wide CRISPR/Cas9 screen of **1**  Supplementary Material
Genes (43): ACAT2, ADAM15, ALDH3B1, ARSL, CARMIL1, CLIP2, CNTNAP3B, CXCL16, E2F2, EEF1A2, FAM47E-STBD1, FSBP, FZD7, GNE, GSN, HK1, HS1BP3, IRS2, KLHDC10, LAMA5, LGR4, LHX4, MFF, NAA38, NINJ1, PAQR6, PDXK, PEDS1, PPT2, RAB27B, RPL30, SGCE, SGK2, SLC27A4, SNN, SORT1, TMEM205, TP53I11, TRAF4, UBAC1, UBALD2, ZHX1, ZNF275

Column: 41416_2020_1095_MOESM1_ESM.docx-1-HS6ST1
Caption: dependency of NSCLC on TS, a dataset generated from a genome-wide CRISPR/Cas9 screen of **1**  Supplementary Material
Genes (43): ALAS1, AS3MT, ASNS, CASP10, CHEK2, CYB5A, DAPK1, DHRS13, ESRRA, FNBP1, FTCDNL1, GADD45B, GPR157, GPRC5A, GSTP1, HIP1R, HSPB8, IDH3A, IMPA2, INO80C, LAPTM4B, LRSAM1, LTBP1, MAPRE2, MDH2, MISP, MTFMT, MTMR11, NDUFB9, NEDD9, NNMT, NUDT7, P2RX5, PHF7, PIM1, PPP3CC, RAP1GAP2, SUCLG2, THRB, TMT1B, TRUB2, TST, UAP1L1

Column: 41416_2020_1095_MOESM1_ESM.docx-1-THSD4
Caption: dependency of NSCLC on TS, a dataset generated from a genome-wide CRISPR/Cas9 screen of **1**  Supplementary Material
Genes (41): ANKS6, C1S, CBLB, CEBPB, CELSR2, CHP1, CTSL, CYB5D2, DECR1, DHCR7, DNMT3B, EFNA4, ESCO2, FBXO44, IER5L, INTS10, JAG1, KANK1, KIF13B, LRIG3, MROH6, MSI2, OLFML2A, PARVB, PDCD4, PFKFB2, PGD, PIR, PON2, RASSF2, RELL2, RETREG1, RHBDD2, SHARPIN, SLC25A4, SPSB2, SVEP1, TMEM168, TRIML2, ZNF532, ZNF653

Column: 41416_2020_1095_MOESM1_ESM.docx-1-IDH1
Caption: dependency of NSCLC on TS, a dataset generated from a genome-wide CRISPR/Cas9 screen of **1**  Supplementary Material
Genes (44): AMDHD1, AOPEP, BIRC7, C1R, CDKL5, CLMB, COL4A5, CUX1, DENND3, DGAT1, EFNA1, ENO3, EPB41L4B, EPHB4, FDX1, GINS4, GJA1, GTF2IRD1, HSPB1, ITPRIP, JAKMIP3, LPCAT1, LY6E, NDUFA8, NECAB3, NR0B1, P4HA3, PARD3, PC, PCDH9, PITX1, PKP3, PLCH1, RAB15, RHOB, S100A4, SAPCD2, SEMA3B, SERPINB1, SLC16A5, TRIB3, TWIST2, ZFP36L2, ZP3

Column: 41416_2020_1095_MOESM1_ESM.docx-1-LINGO1
Caption: dependency of NSCLC on TS, a dataset generated from a genome-wide CRISPR/Cas9 screen of **1**  Supplementary Material
Genes (42): ABCA7, ABLIM1, ARRDC1, BAG1, BMPER, CA12, CCNYL1, CHAC1, COL4A6, CRAT, CRMP1, CTSD, DPP7, DUSP16, EGFL7, ENDOG, EPAS1, FZD5, GGT1, GPX4, GSR, HMG20B, HSD3B7, LIFR, LMO7, NOTCH1, PTGES2, RAB26, SACK1H, SH3BP5, SLC29A4, SLFN11, SPAG1, SPP1, TBC1D31, TPD52, TPPP3, VWA1, WWP1, XPR1, ZNF618, ZNRF3

Column: 41416_2020_1095_MOESM1_ESM.docx-2-DERL1
Caption: dependency of NSCLC on TS, a dataset generated from a genome-wide CRISPR/Cas9 screen of **1**  Supplementary Material
Genes (44): ACOX2, ACSS2, AGPAT2, AJM1, AK1, ARHGAP27, ATP1B1, AVPI1, BCO1, BMP8B, CAVIN2, CD38, CHCHD10, CNNM2, CYC1, DLK2, DUSP5, FXYD2, GPRIN3, GRAMD1B, GSTM4, IFITM3, KCNK1, L1CAM, LACTB2, NBEAL2, NEDD4L, PBK, PDLIM5, PLXND1, PON3, POR, RGS20, RHOBTB2, SCD, SFI1, SLC23A2, SLC8B1, SLCO4A1, SMOC1, TESC, TOB1, ZNF385A, ZNF714

Column: 41416_2020_1095_MOESM1_ESM.docx-2-B4GALT4
Caption: dependency of NSCLC on TS, a dataset generated from a genome-wide CRISPR/Cas9 screen of **1**  Supplementary Material
Genes (44): ABCA2, ABCB6, CACNA2D1, CCDC159, CCND3, CRB3, DIPK1B, DSCC1, ELF3, FCHO1, FGA, FOXC1, GLRX, GNG11, GOT1, IFI30, IGFBP1, IGFBP3, KIFC2, LLGL2, LRRN2, MAFK, MFAP3L, MREG, NQO2, OSGIN1, PCK2, PDE3A, PDE8B, PMP22, PTGR1, RAB31, RAB3D, RHOU, SEC14L4, SGK1, SLC67A1, SLC6A9, SPTBN2, SREBF1, TAFA5, TBC1D2, THEM6, TM4SF1

Column: 41416_2020_1095_MOESM1_ESM.docx-2-SUCLG2-AS1
Caption: dependency of NSCLC on TS, a dataset generated from a genome-wide CRISPR/Cas9 screen of **1**  Supplementary Material
Genes (40): ADAMTS9, ADSS1, AP1S3, ARRB1, ASB4, ASS1, CDA, CFD, COMTD1, CYP1B1, CYP2S1, DIRAS3, EPB41L1, FA2H, FGB, FLVCR2, GLP2R, IL20RB, JUP, KIAA0319, KRT18, KRT8, KRT81, KRT86, MEGF9, MFSD12, MYRF, NRCAM, NT5M, PLA2G4A, RAET1G, RHCG, RHOBTB1, SCARA3, SLC29A2, SNORC, STOM, TFPI2, TMEM184A, TSPAN13

Column: 41416_2020_1095_MOESM1_ESM.docx-2-CLU
Caption: dependency of NSCLC on TS, a dataset generated from a genome-wide CRISPR/Cas9 screen of **1**  Supplementary Material
Genes (45): AKR1C2, AKR1C3, ALDH3A1, ANG, C1QTNF6, CD55, CDH1, CSGALNACT1, CYP26B1, DHRS2, DMTN, DOK4, ERRFI1, FAM167A, FIBCD1, FSTL4, GDF15, GLDC, HMOX1, IGFBP2, IL1R1, KAZALD1, KLF4, KRT85, LGSN, MGLL, NDRG2, NME1-NME2, NPR3, OPLAH, PEG10, POF1B, PPFIBP2, RAB20, RAP1GAP, RHOV, RNF19A, RNF43, RTN4RL2, SELENBP1, SH3TC1, SLC7A2, SYT12, TENM3, UNC13D

Column: 41416_2020_1095_MOESM1_ESM.docx-2-DKK1
Caption: dependency of NSCLC on TS, a dataset generated from a genome-wide CRISPR/Cas9 screen of **1**  Supplementary Material
Genes (46): AGR2, AKR1B10, AKR1B15, AKR1C1, ALDH1L2, BCHE, C11orf86, CA2, CCN5, CEACAM6, CFH, CLDN2, CPLX2, CPVL, CTH, DEFB1, FGG, FGL1, FST, GAL3ST1, GPX2, HAS2, HHIPL2, INSL4, MAP7, MTUS1, MUC13, MUC5B, MYO15B, NID2, NOTCH3, NR4A1, OAS1, PALMD, PDK4, PPARGC1A, PTPRD, S100P, SACK1A, SAMD11, SLC45A4, SYT1, UGT1A6, UGT1A9, VCAN, VTN

Column: 41416_2020_1095_MOESM1_ESM.docx-3-AL136295_6
Caption: dependency of NSCLC on TS, a dataset generated from a genome-wide CRISPR/Cas9 screen of **1**  Supplementary Material
Genes (62): ABLIM3, ACTL8, ADAM19, ADAMTS12, ADGRL2, ADRB2, AFF3, ALOX5AP, ANPEP, AOX1, CCBE1, CCN4, CDH4, CFAP251, CHRNA9, CNRIP1, COL13A1, CORO2B, CRISPLD2, CSF2, CSMD3, CTHRC1, EFNB2, EVI2B, FBLN1, FBXO32, FPR1, HBEGF, HK2, IGFBP7, IGFN1, IL6, IL7, ITGB3, KCNQ3, KCTD12, LAMA4, LRMDA, MAN1A1, MAP3K7CL, MECOM, NPTX1, NPY4R2, OTUB2, OXCT1, PADI3, PDE2A, PKIA, PLEK2, PRR16, RAB3B, RBP1, RRAD, SDC2, SEMA7A, SNAI2, SPOCD1, TCEAL8, TENM2, TG, ZBED2, ZNF155

Column: 41416_2020_1095_MOESM1_ESM.docx-3-SNORA73B
Caption: dependency of NSCLC on TS, a dataset generated from a genome-wide CRISPR/Cas9 screen of **1**  Supplementary Material
Genes (79): ADPRH, AFAP1L2, ANKRD44, ARMCX3, BCL2A1, BTNL9, CA8, CADPS2, CALB2, CD82, CDK14, CES3, COL4A1, COL5A1, COL6A2, FHOD3, FRMD4A, FRMD6, FYN, GALNT9, GBP3, GFRA1, GLUD2, GPR176, GSTM3, HMGA2, IL11, ITGBL1, KIAA1549L, LAMC2, LHFPL6, LIMA1, MAGEA6, MAGEH1, MATN3, MOB3B, MOXD1, MPP1, MT2A, MYZAP, NNT, NT5E, NUAK1, PCDHAC2, PDGFB, PLCXD2, PODXL, PORCN, RASSF10, RTL8B, RUNX2, SAMD9, SERPINE1, SFMBT2, SH2B3, SLC10A4, SLC12A8, SLFN5, SLIT3, SORCS2, SOX7, SPHK1, SPOCK1, TCEAL3, TINAGL1, TNFAIP3, TNFRSF9, TNRC6C, VANGL2, WNT5A, ZNF185, ZNF22, ZNF223, ZNF239, ZNF283, ZNF544, ZNF548, ZNF569, ZNF697

Column: 41416_2020_1095_MOESM1_ESM.docx-3-PIK3CD
Caption: dependency of NSCLC on TS, a dataset generated from a genome-wide CRISPR/Cas9 screen of **1**  Supplementary Material
Genes (77): AK5, ALOXE3, ANKRD13A, ANXA8L1, APBB2, APOL1, ARAP2, ARMCX6, ATP1A3, AXL, BDNF, CCL2, CCN2, CDCP1, CHGB, CLGN, CLMP, CLTCL1, COL4A2, CPQ, CRTAC1, CXCL1, CXCL8, EPHB2, ETS1, FAM228B, FHL2, FOXL2, G0S2, GBP1, GPAM, GSPT2, GXYLT2, HRH1, IFI27L2, JPH3, KIF5C, KIRREL3, LFNG, LRRC75A, LTBP2, LYPD1, MAN2B1, MCOLN2, NAV3, NFE2L3, NIPAL4, POGLUT2, PPP1R13L, PRTFDC1, RNF182, SHOX2, SMTN, SMURF2, SOCS3, SRPX, STAC, STK26, TANC2, TIPARP, TMEM158, TMEM59L, TNFAIP6, TPM1, TRAF1, TRAM1L1, TSPAN5, TSPYL5, UGT8, XDH, ZNF112, ZNF215, ZNF222, ZNF551, ZNF565, ZNF585B, ZNF586

Column: 41416_2020_1095_MOESM1_ESM.docx-3-DNMBP
Caption: dependency of NSCLC on TS, a dataset generated from a genome-wide CRISPR/Cas9 screen of **1**  Supplementary Material
Genes (75): A1BG, ACER2, ADARB1, ATOX1, BMAL2, CAMK2N2, CATSPER1, CCDC198, CCDC9B, CCND1, CDIP1, COG3, COL6A1, COXFA4L3, DCUN1D3, DMKN, DSE, EBI3, ELK3, EVC2, FAM111A, FHDC1, FOXD1, FUT8, GLIPR1, GLIPR2, GOLGA7B, HAPLN3, HOXC6, INPP4B, INSIG1, IRAK2, ITGA2, ITGAX, LCOR, LRP4, LRRC8C, LSR, MARCHF4, MFGE8, MLF1, MT1A, NDST1, NUDT11, PADI2, PCDHGC3, PID1, PLEKHA2, PMEPA1, PNMA8A, PROSER1, PTX3, RASA3, RUNX1, SAMD4A, SLC16A2, SOX9, SP100, SP6, SPINT2, STK17A, SUPT3H, SYNJ2, TNC, TRIO, USP31, USP49, WDR70, ZMAT3, ZNF32, ZNF606, ZNF773, ZNF776, ZNF8, ZNF827

Column: 41416_2020_1095_MOESM1_ESM.docx-4-ZNF674-AS1
Caption: dependency of NSCLC on TS, a dataset generated from a genome-wide CRISPR/Cas9 screen of **1**  Supplementary Material
Genes (73): ACO1, ADAM12, ADAM22, ALCAM, ALPK2, ALX1, B4GALT6, BACH1, BIRC3, BIVM-ERCC5, BMERB1, C3, C3orf52, CCDC186, CCDC33, CD274, CDC14A, CNOT6, CTSS, CYTH1, DBP, DNAJB5, DOP1B, DRAM1, EHD3, ERCC2, FOXO1, GNB4, GPALPP1, HAS3, HDGFL3, HERC5, HOXB13, IL32, ITGA3, ITGA5, JUN, KLF7, LRIG1, LY6K, MACROD2, MT1X, MYBL1, NFKBIZ, PDGFC, PDLIM7, PTPN14, RASD2, RBMXL1, RCBTB2, SHB, SLC9A7, SMIM8, SMS, SOBP, SPDL1, SPEG, STRA6, TBC1D10A, TCF7L1, TNIP1, TRIM34, UCN2, ZEB1, ZNF226, ZNF230, ZNF260, ZNF300, ZNF324B, ZNF331, ZNF354B, ZNF550, ZNF585A

Column: 41416_2020_1095_MOESM1_ESM.docx-4-AP003486_1
Caption: dependency of NSCLC on TS, a dataset generated from a genome-wide CRISPR/Cas9 screen of **1**  Supplementary Material
Genes (69): AHRR, AMIGO2, ANKRD10, ARHGEF7, BBX, C1GALT1C1L, CACHD1, CCDC18, CCN1, CHAMP1, CHST7, CYLD, DDX10, DNAAF11, DNAAF9, DNER, DTX3, DZIP1, ESD, F11R, FAM111B, FAT4, FNDC3A, FTSJ1, G3BP1, GGACT, GNA12, GTF2F2, LTBP3, MBNL2, MCAM, MCL1, MICAL1, MNS1, MRAS, MYH9, OCIAD2, OCLN, PAM, PEA15, PEAR1, PLEKHG4, PLEKHO2, PRELID2, RAB8B, RCAN1, REV3L, RIN3, RNF2, SLC26A2, SLC6A17, TIMP2, TMEM132A, TMEM238, UCHL3, USP40, UVRAG, ZBTB18, ZC3H13, ZFP36L1, ZNF101, ZNF180, ZNF30, ZNF45, ZNF503, ZNF529, ZNF561, ZNF567, ZNF70

Column: 41416_2020_1095_MOESM1_ESM.docx-4-AL050341_2
Caption: dependency of NSCLC on TS, a dataset generated from a genome-wide CRISPR/Cas9 screen of **1**  Supplementary Material
Genes (71): AATF, ANXA6, AP4S1, APLF, ARHGAP10, ARL4C, BCAR3, C1QTNF1, CASC3, CAVIN1, CD44, CHFR, CLEC2D, DIAPH3, DIS3, DYRK3, ELF4, FGD6, GAL, GNPTAB, GPX3, HEG1, HIPK2, IGF2BP2, INAFM2, IRAK1BP1, IRGQ, KDM4B, KIF3C, LPIN2, MAP3K4, MOK, MTARC1, MYCBP2, NARF, NOCT, NRG1, NXPE3, PDZK1IP1, PFDN1, PGAP4, PGS1, PHLDA1, PLAU, PTPN1, PXN, QPCT, RPGR, RRAS2, SAP30BP, SDC4, SERTAD2, SETDB2, SGPL1, SLC6A15, SNX19, SPRED2, SPRY2, STK40, TBC1D4, TMCC2, TMTC4, TRIM21, TSPYL4, VPS37B, WBP4, ZFAND4, ZFP90, ZNF146, ZNF460, ZSCAN30

Column: 41416_2020_1095_MOESM1_ESM.docx-4-GNA13
Caption: dependency of NSCLC on TS, a dataset generated from a genome-wide CRISPR/Cas9 screen of **1**  Supplementary Material
Genes (29): ABTB3, ALKBH8, C17orf100, CASK, DOCK1, ENTPD7, FBN1, HENMT1, IPO5, JRKL, KIRREL1, KPNA3, MYO10, NFKB1, PIGM, PIP4K2B, PLEKHG3, PLK2, RAB11FIP2, SH3KBP1, SLC25A37, SMAD3, TMX3, UXS1, VMP1, VPS36, WDFY2, ZMIZ1, ZNF710

Column: 41416_2020_1095_MOESM1_ESM.docx-5-C1orf61
Caption: dependency of NSCLC on TS, a dataset generated from a genome-wide CRISPR/Cas9 screen of **1**  Supplementary Material
Genes (37): ADGRG1, BCAR3, CAVIN1, CDH4, CTNNAL1, EFEMP1, ERH, GAR1, GOLM1, HPCAL1, INTS13, MSRA, NDUFAF6, NNMT, OTUB2, PHF19, PHF21B, PLEKHA2, RPL22L1, RRAS2, RWDD1, SFN, SLC25A45, SNRPE, SUMO2, TAGLN, TBXAS1, TIMP2, TRIML2, TRPM2, TSC22D1, UBE2W, UCHL3, YAE1, ZNF324B, ZNF8, ZRANB3

Column: 41416_2020_1095_MOESM1_ESM.docx-5-BCRP3
Caption: dependency of NSCLC on TS, a dataset generated from a genome-wide CRISPR/Cas9 screen of **1**  Supplementary Material
Genes (30): CA8, CEND1, CHRNA10, COL5A1, CRIP2, DOK3, DPYSL3, EDN2, FCGBP, FGFBP1, FOSL1, HOXA7, KIRREL3, LAMC2, LRATD2, MARCHF4, MT1X, NPY4R, PIBF1, RASSF10, RUMY3, SLC9A7, STMN3, SYT13, TAF13, TNS4, VIM, ZFP28, ZNF469, ZNF853

Column: 41416_2020_1095_MOESM1_ESM.docx-5-EFCAB7
Caption: dependency of NSCLC on TS, a dataset generated from a genome-wide CRISPR/Cas9 screen of **1**  Supplementary Material
Genes (33): ADGRE5, AXL, C1orf21, C9orf85, CAMLG, CDK2AP1, CKS2, COA6, DUSP7, FLNB, HID1, KLF4, LRRC8A, LYPLAL1, MPHOSPH6, MTSS2, MYH9, NDUFAF2, PCED1B, POLE3, PRIMPOL, PRXL2B, PTGES3, RABEP2, REXO5, SERTAD1, SLC25A51, TFAP4, TTF1, TYMS, USP12, ZNF205, ZNF607

Column: 41416_2020_1095_MOESM1_ESM.docx-6-TMEM144
Caption: dependency of NSCLC on TS, a dataset generated from a genome-wide CRISPR/Cas9 screen of **1**  Supplementary Material
Genes (48): ACVR2B, ADORA2B, ALPK1, B4GALNT1, BBS2, C3orf52, CA11, CHEK2, CNKSR2, CRB3, CSAD, CSKMT, CXXC5, DNAJB9, EPDR1, EPS8L1, EPS8L3, FAM234B, FBXO2, FOS, FZD8, IGF1R, ING3, INSIG1, KIAA1217, KLHL8, LGALSL, LIAT1, P4HA3, PAQR7, PBX1, PDZK1, RNF123, SESN2, SLC12A6, SNAI1, ST3GAL2, TDRKH, TENM3, TIRAP, TLN2, TUBAL3, UQCC6, USP25, ZFYVE1, ZNF397, ZNF485, ZNF76

Column: 41416_2020_1095_MOESM1_ESM.docx-6-TCN2
Caption: dependency of NSCLC on TS, a dataset generated from a genome-wide CRISPR/Cas9 screen of **1**  Supplementary Material
Genes (43): ADM, AKR1C2, AMACR, ANXA4, BCL2L2-PABPN1, BTN3A2, C1QL4, CGN, CLDND2, CXCL2, CYP2R1, ERRFI1, FGB, FGFR1, GCA, GDAP1, HCN3, HOXA6, HSPA2, ID1, IQGAP2, LIPH, MAGEA6, MEX3A, MR1, NDRG1, PCSK9, PTGS2, RAB20, RAP1GAP2, SARM1, SDHAF4, SELENBP1, SELENOM, SLC2A3, SULT2B1, TMCC1, TMEM175, TMEM37, TMT1B, TPGS1, VASH2, VCAN

Column: 41416_2020_1095_MOESM1_ESM.docx-6-KIF12
Caption: dependency of NSCLC on TS, a dataset generated from a genome-wide CRISPR/Cas9 screen of **1**  Supplementary Material
Genes (50): ADAMTS9, ADGRG2, AFF1, ANKS4B, ANXA13, APOH, CA9, CDH1, CDIP1, CIDEC, CP, CPS1, CRYBG2, CRYM, CTH, DCDC2, DNMT3B, DUSP16, EPS8, F5, FBXO27, FGFR3, FGL1, GABARAPL1, GAL3ST1, GCHFR, GSDME, HGD, HILPDA, HLA-DMB, HNF4A, LARGE1, NPR3, PDK4, PKD1L2, PLIN2, PRODH2, RAB37, SAMD11, SERPINA6, SGK1, SLC16A4, SLC7A7, SLFN11, SRR, SYNPO2, TM4SF4, TRIM31, VTN, YPEL3

Column: 41416_2020_1095_MOESM1_ESM.docx-6-SCD
Caption: dependency of NSCLC on TS, a dataset generated from a genome-wide CRISPR/Cas9 screen of **1**  Supplementary Material
Genes (48): AGMAT, APLP1, ARID3A, BDKRB2, CLK4, CRELD1, CTDSPL, CYP27B1, DAB2, DEFB1, DKK1, DMXL2, FAM174A, FBXO41, FRAS1, GSAP, HLA-DMA, HSD17B14, HSD3B7, IGFBP3, IL32, IRAK2, JUP, KREMEN1, KRT19, LIN7A, MICB, MMP7, MYORG, NCR3LG1, NEFL, NHERF1, NTS, PAM, PHLPP1, PON3, POU2AF3, PTPRG, R3HDM2, SH3RF2, SLC30A3, SLC51B, SUMF1, TM4SF20, TMEM254, TOR1AIP1, VAMP1, ZHX2

Column: 41416_2020_1095_MOESM1_ESM.docx-6-LRRC75B
Caption: dependency of NSCLC on TS, a dataset generated from a genome-wide CRISPR/Cas9 screen of **1**  Supplementary Material
Genes (41): ADCY9, AKAP12, ALX1, ANG, APOL2, ARRB1, BAAT, BMP4, C1orf115, CACNA1G, CAMK2N1, CLCN5, DOK4, DZIP1L, EXOC6, FAM13A, FGFR4, GALC, GRB7, ID2, ID4, KIF21B, NUDT11, OLFML3, PTP4A3, SCARA5, SH3BP5, SMPDL3B, SPX, SRPX2, STAT4, SYBU, SYTL4, TCIM, TWIST2, UPK1B, USH1C, WDR91, ZC3HAV1L, ZNF516, ZNF641
